Paper: PMC7113066
Gene lists read by software from the paper's tables and supplementary files (Rummagene). Names were converted to human gene symbols, whatever the organism studied; row order is not kept.

Column: TCA-11-1015.nxml--Gene_name
Caption: were as follows: 95°C for five minutes, followed by 38 cycles of 95°C for **1**  The primer sequences for PCRTRIAP1ReverseTMX1TMX2TXNGLRX2GLRX3PRDX3PRDX4PRDX6GAPDH
Genes (10): TXN GAPDH PRDX3 TRIAP1 PRDX6 GLRX2 TMX2 GLRX3 TMX1 PRDX4
